Paper: PMC11950771
Source: Rummagene, which extracts columns of genes from supplementary tables. Genes are given as human symbols even where the study used another organism, and not in the table's order.

Column: mmc1.pdf-0-Gene
Genes (6): CACNA1A, AGPAT1, LOXL1, RBMS3, TLCD5, SEMA6A
